Paper: PMC12037411
Source: Rummagene, which extracts columns of genes from supplementary tables. Genes are given as human symbols even where the study used another organism, and not in the table's order.

Column: 41589_2024_1777_MOESM3_ESM.xlsx-Fig_1a-Gene_names
Genes (1765): RBM6, PSMD1, CTSC, ASNS, AARS1, HCFC1, IK, PABPN1, ATP5MG, ACSL3, RBBP7, WDR18, CPSF7, MGST3, HDGFL2, ZC3H15, NDUFB11, PRKCA, SRP72, SYNE1, NAP1L4, GTPBP1, FERMT2, TOP2B, RAB32, MORF4L2, PSMC4, ERGIC1, RBM28, PEG10, CTSB, RPS23, VPS35, RRP1, USP10, IDH3A, HNRNPC, SNU13, TSR1, EIF2AK2, RPL10, ARGLU1, SORBS2, NOP56, TAOK1, RPS3A, DDX54, BAG1, RCN2, LUC7L2, STRAP, RPS17, ELOC, RABGEF1, MRPL45, RPL35, SPCS2, GCLM, EIF6, DDB2, DDX5, BMS1, MRPS5, YWHAZ, NR3C1, BLVRB, AFF4, SEC11A, MRPL48, CRIP2, SLC1A5, GSTO1, PSMD4, EXOSC1, MTAP, MRPL35, PHF3, UBTF, NSUN5, ECH1, GFM1, ILF3, ATP6V1B2, NPLOC4, TBL3, CPSF6, PLK1, TPP2, BOP1, AIFM1, TCP1, PRPF40A, RPLP2, PLOD2, FARSA, TTLL12, NGDN, ABCE1, IFI16, RPS2, COIL, EEF1B2, PGD, FMR1, PRDX6, CNP, UTP18, MYL6, NUSAP1, CHAF1A, HERC1, ACAT1, TPI1, IPO5, MIF, KPNA3, SF1, SEC16A, COX4I1, KYNU, YWHAG, CANX, NOL6, ANKFY1, LARP4, CCAR1, NSUN2, SCAF11, TF, RPS11, CYCS, RTCB, GMPS, ACTL6A, UHRF1, USP47, HNRNPDL, ATP5MK, GPS1, LRRC47, RBM8A, NHERF2, RPL37A, CMBL, PRC1, PAPSS1, MANF, GLB1, FXR2, COL5A1, DDX1, PRPF3, ACAA2, MTREX, PSMA5, DLST, RBM34, PYM1, GPRC5A, AFG3L2, CAMK2D, MRPL23, DAB2, PKM, HSPA9, HNRNPLL, TBC1D10B, SCCPDH, ELOB, RAB35, NDUFS1, ANXA1, U2AF2, P4HB, RRP9, YLPM1, OTUD7B, USP40, RPL21, SFXN3, TFAM, GNE, EIF4A3, SHMT1, EIF3E, USP24, EEF1G, TPP1, RPS6, DNAJC9, TBL1XR1, HSP90AA1, DDX19A, RDX, LDHA, RIOK1, PSMA7, RPS6KA3, AP1G1, TECR, DYNC1H1, FUBP3, RALY, DHX38, TNPO1, SRSF3, SURF6, EIF3K, SART3, CEBPZ, SNW1, STOML2, TAOK3, EIF4G1, YIPF5, GFPT1, POLDIP3, VIM, LUC7L3, CALD1, SEC31A, CHORDC1, ATP2B4, WDHD1, ALDH9A1, OSBP, PRDX1, MCM3, EWSR1, PPIL4, CD44, ATP5F1B, SSBP1, GOT2, ERP29, STAT3, MTHFD1, PON2, COPS2, HSD17B4, CHLSN, PPME1, IDH3B, AGO2, AK2, SLC39A14, NLE1, AKAP8, NXF1, TPX2, SUPT16H, SHMT2, VIRMA, RPL32, ABLIM1, NAMPT, SRM, RAB7A, HSPA5, IDE, ATIC, EBNA1BP2, MBOAT7, EIF3I, NTMT1, YWHAQ, MRPS2, SNRPC, UQCRC1, CCT3, GLUL, ADNP, GTF3C1, UGGT1, COXFA4, RBM26, ANKZF1, REXO4, SUGP2, MRPL4, HSDL2, CTCF, SMC1A, RPS14, PAFAH1B1, LGALS3BP, OSBPL10, RBM3, MRTO4, UBA1, TMEM263, WDR36, CAPG, ITPR1, OTUB1, KARS1, HMGA1, RPL12, HTATIP2, P4HA1, PAFAH1B2, CLPTM1, PGM3, SREK1, PRRC2B, ANP32A, SERPINB5, STT3B, SLC27A2, HNRNPA2B1, DHX36, RPA2, MAFK, EIF3A, TWF1, TRIM25, LMAN2, CACTIN, RPS27, TOR1AIP1, HSPA8, RPL35A, MAGOHB, HTRA2, FGF2, SRSF4, CKAP5, UGP2, G3BP2, PPID, ACTR1B, UMPS, PRPF4, RPL22, RPL36AL, PRRC2C, ANXA5, LTA4H, ABCB7, XPNPEP1, EBP, UNC45A, H1-2, HNRNPA0, NACA, XPO1, TUBA1C, HP1BP3, COPS4, PSMC3, ARHGDIA, ZFR, DAD1, TMX1, PPP1R12A, TJP2, ITGB1, PSMA4, EFTUD2, XRN2, IPO4, KPNB1, C5orf24, ARPC3, TSPO, PLEKHA2, CYFIP2, SRP19, PGP, TSFM, RO60, IARS2, NUP188, PSMD6, CUL3, EPPK1, UBAP2, HMGB2, DDX56, CD55, AIMP1, PSMC6, RAE1, FKBP4, RUVBL1, USP20, TIAL1, SLC16A3, HSP90B1, GTPBP4, PABPC1, NUP133, MRPL11, SRSF11, SCAMP3, NOP2, SLC25A24, DNAJC11, PPIH, MORF4L1, CRYZ, CORO1C, SPTAN1, APEX1, CWF19L2, USP5, G6PD, PRDX5, NME1, NCBP1, COX7A2, BUD31, EEF2, LIMCH1, TMCO1, PC, SMC3, TALDO1, SACM1L, SEC61A1, RPS15, CD59, ANXA3, SRPRA, RPL14, MAGED2, MRPL14, HNRNPH1, MCM4, UBXN1, GADD45GIP1, HUWE1, SAP18, PDCD6, RCN1, ACO2, BOD1L1, PEBP1, PLRG1, PGRMC2, SUCLG1, ZNF622, CUL4A, POLD3, THOP1, RPLP1, DDX39B, PSMB6, NUP205, EIF3D, BSG, SON, G3BP1, KIFC1, GPATCH8, PPIB, NOC2L, WDR12, MAT2A, UBE2V1, RAB1B, TIMM50, FKBP2, TJP1, TUBA1B, HMGN4, OTUD6B, SPOUT1, ERGIC2, USP38, MEPCE, S100A6, NUP155, CTSZ, COBL, VAPB, NUMA1, NELFE, RPL26L1, OTUD5, SRRM1, MECP2, USP4, MAP3K20, AKR1B1, NIBAN2, SMNDC1, LAS1L, PSIP1, PYCR1, TM9SF2, RANBP1, METAP2, ACIN1, MRPS7, SNRPA, SEC22B, PAF1, CLTA, EIF2B4, SRSF6, PLOD1, U2AF1, RPS5, SLIRP, GANAB, ZNF346, BYSL, OTUD4, HNRNPH2, DHX30, TMED9, MRPL24, CLU, DNAJC2, ARL1, KIAA1671, PHPT1, ZC3H4, DDX50, RPL9, GLS, PTRH2, NME3, TRIP12, CELF1, GAPVD1, CSE1L, SLC25A13, MAP7D1, PRPSAP1, NDC1, NSA2, THRAP3, OAT, USP48, DIDO1, ALYREF, GATAD2B, SLC3A2, LMF2, LRP1, PSMC1, SPATS2L, TFRC, MAPRE1, RAB6A, RPL7L1, ACOT7, DNAJC21, HLA-A, CIRSR, AP1M1, CTPS1, NCAPH, DHFR, ACTB, PRPS1, CAND1, PSMD7, ITPR3, MT-ATP8, MCM2, UTP3, MSI2, POLR1G, SSR1, ARF5, JUP, SRSF2, ELP1, AP2M1, MAP1S, KRT18, FADS2, GAR1, USP32, RPS25, VCL, HSP90AB1, NAT10, TOMM40, ZNF207, MKI67, ACAT2, ETFB, COPG1, PGM1, P4HA2, PFKP, WDR82, PRKAR2A, HADHB, TFG, S100A16, CSTF1, TOMM22, SKIC2, SQSTM1, ERLIN1, SERPINH1, TMED2, GLYR1, TPT1, SRPK1, PSMD13, FADS1, POLR1E, STOM, TRIP13, PARK7, DNAJB11, LMO7, CDC73, GDI2, TBC1D15, MRPL1, NUP88, HSPH1, PNISR, TMSB4X, RBBP4, RPA3, GEMIN5, KRR1, TCOF1, RECQL, MYOF, TM9SF3, RPL18A, AHSA1, ARCN1, ARL8B, MRPL41, PGRMC1, LSM14A, DBN1, CA2, MGST1, EIF4B, LRRC59, ACOT13, PES1, SRSF9, CAPRIN1, TSLIG3B, DDX17, PNN, AIMP2, NRDC, LARP1, DSTN, FARSB, YWHAE, H3C1, EIF4H, UQCR10, UBE2M, FAU, WDR77, TRMT10C, PPT1, AKR1C2, STK10, ZC3H18, RER1, SRSF10, PSMA3, EPHX1, EXOSC4, USP39, MYH9, EIF4A1, SMARCA5, USP8, LUC7L, FLOT1, SLC35E1, SRSF5, WDR3, LMAN1, LRBA, C8orf33, NCKAP1, EIF3B, VCPIP1, CNBP, DYNLL1, RBMXL1, ILF2, COTL1, SNRPD1, CYFIP1, DUT, MAT2B, MAZ, PSMA6, PIGK, HARS1, ETF1, CBX3, HERC2, DDX39A, DDX23, UFD1, UBR4, MSN, ESYT2, EHD2, HSD17B12, CBR1, DHX8, CTSD, SSRP1, GTF2F1, ALDH1B1, SKP1, TXNDC17, MBNL1, SDHA, SNRNP27, SP1, LBR, RNF40, BCLAF1, BAP1, HELLS, DRG1, PRDX4, C11orf98, ZFC3H1, DDX42, VAPA, CTBP2, WARS1, CKB, VDAC1, NOP14, SLC25A5, ENO1, PPP1R13L, ROCK2, STXBP1, SKIC8, TNRC6A, AKR1C3, GIGYF2, EXOSC7, CDKN2A, EIF5, ASS1, NOL9, GALNT2, BUB3, EIF2S2, MVP, SDAD1, UBE2I, TRA2A, AKAP8L, CCDC59, DNAJB1, SLC25A11, EIF3H, PGAM5, NUP153, MRPL37, WDR74, NMT1, PALLD, RANGAP1, ALDOA, TCERG1, RPS18, TP53BP1, FKBP11, LIG3, USP19, CWC25, PLCB3, CKAP4, TMEM33, SMU1, TXNRD1, RPS3, TXNL1, DTYMK, SERPINB6, DRG2, FLOT2, HADH, EED, PABPC4, FLNA, CTNND1, UFM1, TUBB4B, SDHB, PDS5A, SART1, RFC1, SFPQ, EIF3G, RPF2, CCT2, PSME3, HNRNPU, DARS1, SORD, SAFB, ABCB6, PTGR1, ANXA6, FKBP3, MRPL47, USP33, MT-CO2, UPF3B, UQCRQ, TMEM214, CAST, AHNAK2, TRIM16, PDCD6IP, RBM12B, PSMB7, FTSJ3, CPNE3, SEC13, ETFA, RALA, PSME2, HERC4, RNF213, UCHL5, MRPL19, MYBBP1A, MTA2, ALG1, USP3, CXCR4, API5, EIF4G2, PSMD3, EIF4A2, MYO1E, RAD50, PCBP2, H1-3, PSAT1, MRPL49, EIF5B, TRAP1, FRG1, RRP8, EEF1A2, C1orf35, CPOX, RBM10, SEC23B, POP4, PARP1, UIMC1, IGF2BP3, FDPS, RPL23, RPS21, PCBP1, SF3B3, AP3M1, CLTC, DIAPH1, DEK, H1-4, ILK, ERLIN2, IMPDH1, COPB2, PNPT1, XPO5, PPP2CA, ZC3H11A, DDOST, RPL26, GLRX3, ACTR2, ITPRID2, TPM3, PRPF31, RPL4, EMD, ITCH, HYOU1, SERBP1, APPL1, LSM12, NOL10, ENO3, RPL36, AHNAK, MTA1, SNRPA1, COPS3, MRPL21, USP11, FOXK1, HMGN3, WBP11, EPRS1, PSMC5, PSMD12, IGF2R, RAB34, SOAT1, MRPL22, WDR5, HNRNPAB, PAICS, NSF, BCAP31, NUP214, PUM3, MAP7, EIF3M, CEBPB, WRNIP1, ARPC1B, KCTD12, MAP1B, SMARCA4, ELAC2, GSPT1, GMPPB, GSTM3, PYGL, WDR33, RPL6, PMPCB, RAB14, SLC16A1, PFKL, TGM2, ACLY, DDX46, CIRBP, SAFB2, CS, ZNF326, RRBP1, KIF5B, DLD, PA2G4, NOLC1, YWHAB, CLUH, MPHOSPH8, SNRPF, GSK3B, TUBB4A, UTP15, ABCC1, SFXN1, CAPN2, TUFM, UCHL3, TUBB6, KHDRBS1, ADRM1, SMAD2, CLINT1, BTF3, RUVBL2, PHB2, THOC2, HSPA4, RPS20, ADSL, RPL34, RBM39, PLOD3, HNRNPK, NDUFA9, HSD17B10, SH3PXD2B, PDCD4, CNPY2, NCAPD2, RSL24D1, NUP210, LDHB, RAP1A, TRA2B, NAP1L1, ATP5PO, CROCC, MRPL13, VDAC3, FUBP1, ERH, BAZ1B, SEC24C, CSRP1, PFKM, ATXN10, RAB8A, U2SURP, UTP14A, ZMPSTE24, DHPS, C19orf53, P3H1, LGALS1, NUFIP2, PTBP1, PRPF38B, RRP12, RAB2A, EIF2A, MRPL20, GPI, LUZP1, LRRFIP1, SF3A2, FAR1, SURF4, TMEM43, PSMG2, TUBA4A, RAI14, TOP1, MTHFD1L, CAMSAP2, CFL1, SPCS1, CAV1, YARS1, TXN, PRP4K, SYNCRIP, RNPS1, RAP1B, DDX24, MDH1, PDLIM7, RNH1, COPB1, PFAS, NAA50, PRPF19, SEH1L, ATP13A1, FASN, RPS19, ADSS2, TUBB, MDH2, ALKBH5, RPS29, PLA2G4A, POLR2B, IDI1, BASP1, CALU, PNP, DNM1L, NOL7, CERS2, RBM14, RBBP6, AVEN, HK2, CMPK1, PHF6, RTN4, HNRNPUL1, ACSL4, RPL30, MACROH2A1, PPP2R2A, SNIP1, MAP4, RPL27, LMNB2, CTNNA1, MSH6, HAT1, NCBP3, PCMT1, MAP7D2, SRP14, MTCH2, KPNA2, UROD, PSMG1, AP2A1, POLRMT, ARIH1, RPL31, B4GALT1, SSB, H1-5, SRP68, NNT, LMNB1, MCM6, PCID2, RPL27A, USP15, MCM7, MYO1B, DHX9, USP28, ATAD3A, CISD1, TIMM44, LARP7, SEC63, COL7A1, HSPD1, CDC37, RRS1, PLAA, ACTN4, H1-1, TUBB2B, GNAI3, AHCY, OXCT1, ACTN1, OXSR1, EMG1, NKRF, PLEC, OTUD3, MPRIP, HACD3, PDIA4, GART, MTPAP, PHIP, EIF4E, GNB2, DHCR7, FSCN1, JAGN1, PDHB, DIS3, ARL6IP5, SLC7A5, RBM15, AGPS, CHD4, RDH11, TRMT112, WDR46, RPN2, RIF1, RPA1, YBX1, MATR3, RPL8, KRI1, GSTP1, PSMB4, AP2B1, PSMD2, ARID2, TM9SF4, RSL1D1, HDLBP, CTTN, PIK3C2A, NOB1, USP1, ACTG1, PRKCSH, IDH1, PPP1CB, SRSF7, POP1, RPL29, SDF2L1, PFN2, CCT4, BUD23, ACOT9, LLPH, CSDE1, YTHDC1, DHX29, CYC1, RPL23A, SLC25A6, B2M, GRHPR, PDE12, ABCD3, ERAL1, RPS28, ERO1A, CPS1, NOSIP, CBX5, PRRC2A, ELP3, AP3D1, CCDC9, POR, POLR2A, KPNA4, MARCKS, DDX21, ELOVL1, USP36, PRPF38A, AKR1C1, SLC25A1, KIF21A, MISP, HDAC2, PSMB2, MRPL9, MOV10, DNAJA4, CCAR2, RAB1A, P3H3, ATL3, PTGES3, PRMT1, PSMD14, SLC2A1, SRRT, DDX18, NARS1, DBR1, COASY, ELOVL5, RPS7, GLO1, MOGS, ACTR3, PRKDC, SF3B6, DPYSL3, NUDT21, DDX31, VPS26A, ATP5F1C, S100A11, ESYT1, COX6C, IGF2BP1, CAVIN1, RPL13, PDIA6, SPCS3, PPIC, SMARCA2, LMNA, NUP93, PSMD11, ABCF1, CDC5L, ALDH7A1, AHCTF1, FECH, PHGDH, ABCF2, SELENBP1, RPL15, TPR, STMN1, TRIM28, GNB1, DHX15, GPC1, TMEM165, HPX, ATP1A1, RPSA, CCDC9B, HINT1, NASP, UBE3C, DKC1, ARHGAP17, ACOX1, FEN1, YTHDF2, MYH10, RARS1, CSRP2, COL12A1, USP7, KLF5, PREP, FLII, CCT5, SBDS, EIF2S1, SNRNP200, FN3KRP, PGM2, HDGF, SRSF1, GDI1, TP53I3, GNAI2, ANLN, LTV1, ACADM, MIDEAS, SSR4, AKR1A1, TAF15, SLTM, MRPL38, C1QBP, CDC42, MCM5, PHB1, APRT, PDHA1, STRBP, RPF1, PELO, SNRPE, AP2S1, CHTOP, TAGLN2, HNRNPF, TBCD, EIF2B5, RBMX, CP, AK1, RCC1, PLBD2, HIBCH, RPS4X, CORO1B, PGK1, FXR1, DDB1, ACO1, PPP2R5D, PDIA3, COL3A1, DNAJA2, PRDX3, ZRANB2, OLA1, EZR, SNRPB2, GPD2, TXLNA, RRP7A, EEF1D, ECHS1, SPECC1, RNPEP, RHEB, HM13, AUP1, RTRAF, SF3B1, RPL3, PYCR2, CLIP1, SPTBN1, DNM2, BANF1, CDK5, HPRT1, CTR9, ATP6V1A, PTMA, KIF4A, SF3A1, ZNF638, HNRNPL, FUS, GNL3, EXOSC9, SAE1, MAP2K1, ZNF598, ATP5F1A, KIF23, EPB41L2, SAMM50, RAB5C, CLK3, TNRC6B, YWHAH, PSME1, CCDC86, NUDCD1, NUDC, ZC3HAV1, UQCRC2, RPL5, IMMT, PGAM1, CCDC47, SRRM2, SF3B2, SEC23A, PBRM1, TRMT1, PPP2R1A, LONP1, ATXN2, PDAP1, EDF1, CARM1, POLR1C, PPP1CA, PDE3A, FHL2, DNAJA1, NDUFB10, EMC7, POLD1, RPS9, HNRNPH3, GNL2, GGCX, PRDX2, NPM1, ASPH, RACK1, TSLIG3A, BAG2, PPHLN1, TARS1, TLN1, RPP30, CHERP, SNRNP40, PFDN5, ATP5PB, PRMT5, UBAP2L, GLIPR2, CYLD, IQGAP1, CAPZA1, TPM2, DDX52, CAPZB, FABP5, H1-10, FBLL1, NQO1, PAFAH1B3, REPIN1, MDC1, NOP53, ATAD3B, HNRNPA3, UBA2, COLGALT1, COPA, XRCC6, AP3B1, CAPN1, KHSRP, NOP16, SUB1, FAM120A, PPP1R10, MRPS16, OGDH, SLC25A3, EIF3L, ADAR, CCT7, PSMB3, PPM1G, GATAD2A, SUMO2, CEP170, NAE1, SNRPD2, FNDC3A, ACTR1A, SNX3, LARS1, HADHA, PSMA1, DECR1, GTF3C2, DPYSL2, BLVRA, CIAO1, RHOA, RBMS1, H1-0, EHD1, NAA15, HEATR1, SRCAP, EIF3F, RBM25, BRD3, DNMT1, NOC3L, NEMF, GALNT7, PAK2, FKBP10, TMPO, RPS24, CALR, HSPB1, DDX47, INF2, STIP1, PSMD5, HSPA4L, CBS, PHF5A, DYNC1I2, DDX6, STT3A, GTF2I, MYO1C, FLNC, RAN, CPNE8, WDR1, SEC61B, SND1, RPS8, LASP1, LANCL1, CPNE1, RPN1, ASCC3, CUL1, SVIL, NAA10, IDH2, FBL, BRIX1, DIMT1, CAPNS1, VARS1, UPF1, DNAJA3, PUF60, LRPPRC, MESD, TKT, TIPRL, PDS5B, ALDH18A1, YBX3, SFN, BCCIP, RPL38, GOLGA2, VDAC2, SNRNP70, IARS1, TPM4, USP25, MRPS9, HSPA14, ZNF148, PPIG, ISG15, ZC3H14, CPT1A, AKR1D1, MRPL2, DAZAP1, TOP2A, DPM1, NPM3, HBS1L, LAMP1, IPO7, MRPL16, MRPS18B, KDM1A, RPL7, LPL, RPL28, UGDH, MBD1, S100A4, TOE1, ARHGEF2, AP1B1, ELAVL1, CLIC1, CACYBP, FHL3, CYB5R3, TBL2, MSH2, USP13, RPS12, EML4, PIGT, HK1, RRP1B, ARL6IP4, ALDH3A1, CLIC4, CCDC124, BZW1, POLR2H, USP34, SMC4, H4C1, NIFK, FH, SMC2, DHX37, PWP2, DDX27, PDCD11, RAB21, CUL2, SF3B4, RCC2, FAF2, MTDH, PFN1, HNRNPM, RPS13, UBE3A, RPL11, RPS16, TCF20, ARF4, CAT, ELOA, PCNA, DHCR24, MRPS34, PLEKHA5, ADH5, GFM2, TXNDC5, EXOSC10, USP37, PDLIM5, PRPF8, SNRPD3, PPIA, MRPL15, PMPCA, USP54, NPEPPS, RANBP2, CCT6A, MRPS18A, GCN1, RWDD4, GRWD1, DSP, CLPTM1L, PRPF6, TUBB8, CARS1, KTN1, DNTTIP2, RPL19, MCTS1, PSMD8, USP14, SYNPO, NOAZFP, MAGT1, GBE1, ACADVL, NHERF1, KNOP1, DHX16, ATP2A2, AHCYL1, USP9X, KIF2A, SLC35F6, GAPDH, ZNF281, RPS15A, IPO9, USP22, STAT1, WDR70, PSPC1, RAB10, RRM1, RAB5A, CAD, ARFGAP2, MBD2, ALDH3A2, DARS2, NUCLEOLIN, NDUFA8, CPSF1, PPP1R18, PSMA2, SUGT1, IMPDH2, RPL24, PAK1IP1, MCAM, EIF3J, VCP, PLS3, NCOA5, ATXN2L, PSMC2, ATXN3, TWF2, UTP11, TMED10, RPL7A, SLC35B2, XRCC5, DLGAP5, UBR5, CAP1, ERP44, S100A10, HNRNPR, ANP32E, YOD1, PPA1, MRPL27, GBF1, ACACA, NOP58, RPL10A, FLNB, PTPN11, POLDIP2, CAPZA2, NONO, TOMM34, ZNFX1, USP30, HNRNPD, USP16, ACBD3, NUP160, MRPL3, ARPC2, CLASP2, RPL18, FIP1L1, CCT8, ADK, COPS5, YTHDF3, CNN2, HEXB

Column: 41589_2024_1777_MOESM7_ESM.xlsx-Fig_3e-PG_Genes
Genes (1433): ATP2C1, BSG, ANXA2, ETF1, HNRNPK, ACP1, DHRS3, ITCH, ACLY, BAG6, DDX17, HMGN3, RAC1, ENO1, UBE2Z, PSMC5, ANKRD13A, FDPS, UBXN4, AP1M1, ACTR3, FANCD2, ARL8B, SLC39A7, LSM14B, VPS16, AKAP1, MAT2A, PSMC1, FLNA, PUF60, ORMDL2, PPIB, CIAO1, MORC3, JPT2, EPB41L2, COPS3, GJB1, TCP1, ITGB1, H4C16, CHORDC1, RAB25, BARD1, TBC1D15, HSP90AB1, HSD17B11, AKAP7, ARPC3, AMD1, LGALS2, KRT19, PHB2, CLDN1, PRKAR1A, PARP1, ANAPC2, WWP1, EPB41L1, BDH2, CCDC86, MED20, SENP3, JAK1, EPHA2, NEK2, MYL9, BRCC3, H1-0, DLG1, ANKHD1, PTPRF, SLC1A3, CLUH, MOB1A, PTBP1, BAG2, ANXA7, UBE3A, WAC, PSMD4, BANF1, ANXA6, MYH9, ILK, USP5, UBAP2L, GTF3C4, NFE2L1, LRBA, NUTF2, PTOV1, UBE2S, KRT18, VCL, RPL27, RUVBL2, SLC25A5, SUB1, NAP1L4, VIL1, ABCB1, HEATR1, TNK1, TAGLN2, UBE2I, NHERF1, TECR, RPL28, UCHL1, PA2G4, PSIP1, SRSF7, UBL4A, PSME1, HMGB1, CALR, ASGR1, SNRPD2, NEDD8, PTMA, PCNA, MYO1C, TRIM32, MET, CCDC6, STARD4, TRAF2, JAG1, GSTP1, CAPN15, IDI1, NUDT16L1, PHF2, PGAM1, HNRNPD, EIF4H, SMARCC1, EIF2S1, STX3, CEP131, NRDC, SMARCA5, FADS2, SGTA, RANBP1, ELP3, COPS7B, SC5D, SUMO4, MORF4L2, DSTN, TKT, XPC, CNN3, ABCE1, ILRUN, ITSN2, PPIL4, VAMP3, SMC3, TMA7, TMEM214, H2AX, RDH11, PITPNA, ARF6, SLC7A5, PTPN23, UBE2D1, DNAJC7, COPS2, AUP1, SMPD4, KIRREL1, LAMP2, IL13RA1, PHB1, PLPP3, PPDPF, DUSP3, PMS2, UBE2H, LMNB1, USP14, ATXN10, LASP1, PDCD6IP, SLC12A2, CLPTM1L, NSFL1C, CDC34, FDFT1, EEF1G, SMARCD1, LMNA, YWHAE, OGT, ADAR, STUB1, SHARPIN, PPP2R2A, IFNGR1, KITLG, SPOP, KANK1, QPRT, PHGDH, PIP5K1A, APPL1, HGS, TALDO1, TMED4, EIF3B, CAND1, PDIA4, CUL4A, PKP2, CASK, PAAF1, CEBPG, ATXN2L, GSN, RTCB, PRPF40A, YAP1, SLC12A4, PSMB1, EIF3D, OTULINL, HNRNPDL, EIF3G, UBE2D2, THOC3, IDE, SGPL1, TOM1L2, YWHAQ, SLC12A7, EPN2, RPL21, YWHAG, PPID, CUL4B, FGFR4, ZMYM2, TPM4, MAP4, PCMTD2, CUEDC2, DPM1, SH3GLB1, CRIPT, SUMO2, UPF1, XYLT2, CDK1, PLCXD1, NOTCH2, PTBP3, USP36, PSMD9, RTL8C, NECTIN1, DCDC2, DCBLD2, PPFIBP1, EPN1, STAM, MVP, DNAJB1, VAMP8, CHIC1, PAFAH1B1, ALYREF, EEA1, SERBP1, NDRG1, CARM1, PJA2, FLII, PYGL, SIN3A, EIF4G1, SPTBN1, YWHAZ, H1-10, PALS2, SSB, ERGIC3, PODXL, RDX, DYNLRB1, HDGF, RAD51AP1, STAMBP, RACK1, GCN1, EEF2, ARHGAP1, UFD1, EMD, ARL6IP5, TNPO1, CHP1, APOE, KCTD5, NCKAP1, KIF20A, HSPH1, CCT3, SLC2A3, PDIA3, RNASEH2A, SCAMP4, FBXW5, BCAP31, RABAC1, RPS8, GNG12, KRAS, MINDY2, TYMS, ZFAND6, LMNB2, RPL10, TXN, LSR, PCBP2, ACTN1, SLC19A2, GEMIN8, USP13, DAG1, TNPO2, TK1, INTS7, CEP43, PLK1, CYBA, NPTN, CDC37, RPS16, CFL1, RPS2, PRRC2A, CYFIP1, AHNAK, CHD4, TACC3, PNP, CISD2, RPL18, G3BP2, PPP2CA, LZIC, POLE3, SNRPA1, PLLP, EIF2S2, RAB21, ST14, CMAS, BUB3, HSPA5, SEC31A, MYO1B, TOMM70, ZC3H14, PRRC2C, UCK2, SBDS, NCBP2, CDV3, BAX, AMOTL1, HACD2, LMAN2, UBE4B, VAMP5, RBBP4, TMSB10, TOR1AIP2, MCM6, H2BC14, OLA1, CD151, CLIC1, H2BC13, SF1, SQSTM1, FLVCR1, SRSF2, ANP32E, RPRD1B, MPRIP, HELLS, PSTPIP2, OLR1, HMGA1, NUP133, UBA6, TMEM106B, RPL3, UIMC1, TMPO, RAD23B, PIEZO1, TMUB1, LTA4H, TM9SF3, KIF11, DIAPH1, ATXN3, STX4, ASXL1, LRRC41, FKBP3, GID8, SRSF3, FXR1, RPS21, CHMP4B, PACSIN3, SUMO1, CALCOCO2, MIER1, CCDC50, S100A11, TMSB4X, PRTG, PRDX1, SEC22B, RAB8A, USH1C, SLC2A1, PLIN3, RPL6, RAB11FIP5, SKP1, CDHR5, HNRNPUL1, ERBIN, ADRM1, C11orf98, ITGA6, MOV10, UBA52, SCAF11, GGPS1, SF3A1, PFDN2, NDRG3, WRN, DDB1, ADGRG6, RPL10A, DNAJC9, BZW2, DHCR7, RIOK3, CRABP2, WARS1, TMEM9, SPAG7, DARS1, NUP155, NACA, TOMM5, CDH3, S100A13, ZWINT, RBM4, ACTBL2, UBASH3B, CBX6, CCAR1, TCEAL4, PDLIM5, RPS25, DNAJB2, APOB, H2AC21, TJP1, CFDP1, PAICS, ATP13A3, CXADR, CYP1A1, CAPZB, EIF1, ABCC3, HAVCR1, ZPR1, EIF3I, AP2A2, RPL31, NONO, DIP2B, CHTOP, UBL7, RPL38, CCT8, ACTR2, TMED9, RAB7A, BAZ1B, RABGGTB, HLA-A, PTGES3, PLAA, PRMT1, PTRH2, VASN, BAG3, MBOAT7, NDUFC2, CAPRIN1, AHCY, FAF1, MUC13, RRBP1, PABPN1, AURKA, ABCC4, CDX2, AP1G1, GDI2, SELENOS, UCHL5, SQLE, SLC1A5, STX7, ZMYM3, PSMD3, ADSS2, WDR74, ABCF1, TMX1, HSP90B1, DCPS, NECTIN2, FASN, DYNLL1, KDM2A, WDR12, MAP3K2, NASP, CPNE1, RPL34, LDHB, IST1, PABPC1, FLNB, MRPL50, RANGAP1, MTPN, RPN1, ERBB3, MVD, PTPN1, PWP1, RPL23, REEP3, CYRIB, TPX2, HMGB3, HSD17B4, LRRC59, HNRNPR, VAPB, CCND2, YY1, FUNDC2, LRP2, THRAP3, NAP1L1, NUP98, PSMF1, HERC1, SMARCC2, CYB5B, TSN, TPR, RPA1, F3, SPATS2L, PFDN6, SLC39A10, PALM3, VTI1B, SF3B6, HNRNPU, TRIP12, NUCLEOLIN, NUDC, STX6, RNF5, PHKB, CDC42, CTDSPL2, PDIA6, HNRNPM, PFDN1, SYNCRIP, EIF3A, CSTB, SLCO2B1, H1-4, SUGT1, SNRPG, GIPC1, ATP6V1E1, GMPS, SMC1A, BNIP3, UTP18, CLPTM1, CENPI, ME2, ESYT1, CENPF, ASF1B, GSTO1, CSE1L, HNRNPA1, METAP2, CTTN, STRAP, OPTN, CACYBP, STAG2, PPP1R2, ATP5MK, IQGAP1, FKBP4, DBI, GIGYF2, RPL23A, DDX5, ITM2C, SDC4, CHMP1B, EIF3M, CCT7, SRP14, ANKLE2, PRDX6, UBXN1, NBR1, PSMB2, TXNIP, H2BC15, DDX39B, CNNM3, BCAM, YARS1, MAPRE1, PREB, IRF2BP1, ATP1B1, IGF2BP1, HDAC2, UBE2G2, IGF2BP2, OCLN, N4BP1, LEO1, MPZL2, NUMA1, BRD8, HERC2, UBE2E1, PSMA6, CHMP2B, HDGFL2, ESD, FUS, TMEM185B, MYO1E, CLCN6, DNMT1, RPL4, SLC5A6, TOM1, PPP1CA, RAN, TIMCC, ANP32A, UNC45A, VPS26A, SAFB2, F11R, SCARB1, LSM7, EFTUD2, PSMD7, ZMPSTE24, TUBB4B, SAMHD1, SERPINH1, SLC20A1, HBS1L, PFDN4, CHMP2A, NCAPD2, APLP2, TXNDC17, IMPDH2, EIF4B, SH3GLB2, KRT8, SEPTIN9, OTULIN, HSPE1, UBE2O, ANXA11, CBX3, DNAJB6, PDCD5, PSMC6, CELF1, RAB13, SUPT4H1, NUDT5, ZUP1, PSMC2, RABGEF1, SRP68, KHSRP, CKAP2, AAMP, MARCKS, KCTD10, ARFGAP1, UBXN8, NFXL1, CHIC2, HSPB1, DDX21, NUSAP1, ZNF451, HTATIP2, PSMA7, APP, CTNNA1, HNRNPF, FEN1, SDC2, TRIM44, ACAT2, DNM1L, HLTF, SLC35F5, MDH2, GNG5, ATP2B1, UBXN7, GINM1, EHD1, RALY, TTN, LBR, RPS24, PLS3, RTRAF, ZCCHC3, UBE2R2, ANAPC1, CBX5, PEPD, FUBP1, RMDN3, SAE1, NDC80, YBX3, PIGV, NPM1, HNRNPH3, TRIM56, PABPC4, SRP54, NPDC1, LUC7L3, GSTA2, NGLY1, DYNC1I2, INSR, USP7, NF2, PAPSS1, MKI67, SND1, LIN7C, TCEAL8, SMARCE1, STMN1, PPP2R1A, CLIC4, FADS1, EEF1B2, TAX1BP1, EGFR, HIBCH, PFN1, INTS14, CUL2, STARD10, WWP2, PEX19, CD81, CMIP, TMEM51, ERVK3-1, NUMB, ETFA, SLC29A1, HNRNPC, ERH, KIF5B, SLC52A2, G3BP1, EIF2S3, TOMM34, PAM, LRRC3, GORASP2, ARPC5, HSPA8, IQGAP2, VCP, NUP153, SCAMP3, MAGED1, UBAC1, SNX2, EPSTI1, H3-7, SCAMP1, RAB10, PSMA1, RPL7A, NUP205, SMAGP, PCM1, PRDX2, RPS3, CCDC12, VMA12, PLEC, CHERP, MAVS, MEAF6, OTUB1, SNAP23, SEC61G, P4HB, RPL15, ME1, MIB1, SLC3A2, RPL35A, TMT1B, NOMO1, EPS15L1, DNAJB12, UBAP1, PELI1, PUM2, ARL8A, LZTS2, CPSF6, EIF1AD, APEX1, ITSN1, USP9X, GEMIN6, RER1, RPLP2, NAA50, TRMT112, UFC1, CKB, TSC22D1, PLXNB2, CDH17, UBE2N, STX12, MCMBP, LSS, UBA1, PAWR, H1-5, CMPK1, EPRS1, EEF1D, SHMT1, COPB2, VPS45, H2BC5, SUPT5H, CNOT8, IGF2BP3, RPS11, TUBB, RPL12, MCM2, H2BC21, TCEAL9, MYL6, UBA2, HSPD1, UBE2V1, AP2M1, MERTK, IL32, HMGB2, WRNIP1, PDS5A, ACTL6A, RHOA, SOD1, ATIC, SNRNP200, EPCAM, STAM2, DPYSL2, ARL3, UBQLN1, RANBP2, SEC11A, TSLIG3B, SPC24, ZFYVE16, TJP3, TRA2B, RAB3GAP2, HMGCS1, CCT5, PEDS1, PDE12, RAB35, SLC16A4, DPY30, HIP1R, SAP18, RNF185, ATP1A1, PHF5A, NUDT21, RAB1A, ATP6V1A, TBCB, AAR2, SLC26A2, UBE2T, USP24, PDZK1, RNF216, RPL13, PSME3, FAM50A, SRPRB, HMCES, PSMA3, CAP1, FKBP1A, KIF2C, FAR1, VAT1, CUL5, EIF3H, CGN, PSMC3, PRPF8, SMS, STEAP3, RPS27A, UBA3, GPRC5C, PRXL2B, NQO1, HILPDA, UBE2K, TMEM59, CDC123, EIF5A, PKP4, GNL2, SRSF1, SFPQ, NSDHL, SEPTIN7, USP37, CLCN5, H3-3B, PCYT1A, GTF3C1, ARCN1, EDF1, NFX1, DMKN, TOP2A, PGD, PBK, DCUN1D1, LGALS8, PGK1, SLC23A2, CD74, AASDHPPT, HMOX1, HNRNPA0, MTCH2, FBXO28, SLC46A1, HARS1, LAD1, SARS1, TPM3, HMGN2, RCC2, EHD4, ATOX1, ANO6, SPRTN, RNF114, ILF2, DCAF6, ATP11A, PSMD1, CCT4, SARNP, PSMB4, JPT1, EML4, ASPH, AIMP1, SLC7A1, MDH1, AKR1B1, RRP15, ARMCX3, USP22, RPL18A, KIF23, COPB1, FARSB, HNRNPA2B1, EID1, NEDD4, ANKFY1, STAT1, TSNAX, EZR, SLC19A1, PTK7, HSDL1, MARVELD2, FANCI, SLC16A1, ITM2B, CD46, CD63, PSMB3, TBL1XR1, RAP1B, DNAJC5, GOLGB1, PPL, RTN4, NDFIP1, S100A6, EBNA1BP2, PPM1B, MORF4L1, GTF2I, YKT6, UBAP2, RAD18, LPP, MACROH2A1, EIF4A2, UBE2L3, ATP9A, CSRP1, RBPMS, UGP2, SAP30BP, AGR2, FAIM, MTX1, PPM1G, UBTF, N4BP2, ZMAT2, CSDE1, ABCC2, EIF2A, LCOR, PFKP, CDH1, RALB, RAD23A, RPL13A, CHMP1A, FBL, ALDOA, SLC18B1, SLC16A3, DZIP3, TOMM20, IDH1, CCT2, PRDX3, NUP35, XRCC6, TPM1, YBX1, GMDS, KPNA2, GPR107, PLIN2, TOPORS, FAT1, ESAM, YEATS4, USP3, TRAPPC3, GAPDH, TMEM230, HDAC1, USP1, DDX46, PPP2R1B, MAGED2, DGAT1, ACBD3, PKM, TMX2, USP34, AFF4, UXT, PSMA5, PCNP, HM13, NUP107, NAE1, RAB22A, RPL35, RBMX, ABCB6, WDR62, CLDN6, MAD2L1, CLINT1, CNP, TBCA, STK26, SUN1, PBDC1, EIF5B, RPL30, LAPTM4A, LAGE3, TDP2, KPNB1, RNMT, UHRF1, SLC38A2, RPS3A, RPL8, PGRMC2, RAE1, EPS15, SYS1, COTL1, PGRMC1, ANXA5, ARL15, HMGCR, SDC1, BTF3L4, ALDOC, STT3A, MPZL1, ACTN4, OTUD5, YWHAB, RPL19, GYG2, KDM3B, SFT2D2, ARID3A, TFRC, RAB18, FAF2, SLC2A5, ELP2, TCAF1, MIOS, SAR1A, RAB3B, RPL29, IL6ST, H1-3, CUL3, STXBP2, DSP, OIP5, BIRC2, VDAC1, IFITM1, MCM7, GPI, TIMM8B, TPI1, PSMD2, CORO1C, CYB5A, BIRC6, PDAP1, DRG1, POLR2A, PTTG1IP, PSMD10, RAB2A, PPP1CC, AHSA1, VAPA, PCBP1, KIFC1, CTNND1, SEC16A, GNAS, BTN2A1, SMC4, RPS4X, PPIA, IPO5, CSNK1A1, ATP5F1A, SCD, APOC3, ADK, DDX27, SAAL1, COG4, GATD1, AARS1, PTMS, NUP93, SLC43A2, B9D1, NDUFB6, ADD3, MSMO1, REEP5, NSMCE4A, STIP1, ABCD3, BZW1, CBX1, COPG1, VAMP7, HSP90AA1, ACTR10, HAT1, CSNK2B, STAU1, CCT6A, GARS1, ADAM17, EPB41L5, CLTC, HUWE1, SLC6A6, LARP1, GPRC5A, HSPA9, UBE2C, POR, TPD52L2, GGA3, SH3GL1, SREBF1, ACSS2, MXRA8, RPS7, NUP188, KHDRBS1, SET, TXLNA, VPS33A, BTF3, PCMT1, TIPRL, COX6B1, SRP72, UBQLN2, RBBP7, EMG1, ZNHIT3, CLP1, RBM22, ALDH18A1, DCUN1D5, USP25, HNRNPAB, DNAJA1, CETN2, RPS15A, VDAC2, ASCC3, RPS27, RNF220, TRIM28, ERBB2, PRKAR1B, PEBP1, SNU13, RPL22, ACTB, RPS23, PROM1, MCM4, SRP9, RYBP, UBFD1, CDC73, SLC51B, POTEF, MACO1, VPS25, DSG2, COPE, TOLLIP, CADM1, NDFIP2, RRM2, MACROH2A2, UBE2D3, SUPT16H, COPA, HSPA4, RPL7, PEG10, HNRNPA3, RAB14, RBM39, CDK2, SNF8, BCLAF1, HTATSF1, HMGN1, TMCO1, RPS20, S100A10, AP2S1, ARRB2, FAM32A, BAG5, SH3BGRL3, SF3B3, SPINT2, RPL24, RPS14, RAB5B, XRCC5, LDHA, KPNA4, TXNL1, SUMO3, SPCS1, SERPINB6, SCAF1, ANXA3, AURKB, APRT, HNRNPL, SHKBP1, RNF168, LAMTOR1, H1-2, OGFR, RNF25, MAPK14, ST13, RPN2, DHX9, RBCK1, EIF2B1, CDIPT, MYH14, COPS7A, RPS10, RPSA, HINT1, EIF4A3, MATR3, MYO6, RPL11, TMEM161A, CANX, ADAM9, EIF4A1, SNX3, ZNF207, TNFRSF10A, GLRX3, KARS1, DDI2, CKS1B, PDLIM1, PRAP1, DUT, PRKDC, UBE2G1, STX10, CD320, COPZ1, ZDHHC20, S100A16, PSMA4, SEC23IP, USP28, PCDH1, SRRT, UBE2M, SEPTIN2, COMT, FABP1
